Paper: PMC8067646 (part 1 of 2)
Gene lists read by software from the paper's tables and supplementary files (Rummagene). Names were converted to human gene symbols, whatever the organism studied; row order is not kept.

Column: 12885_2021_8207_MOESM11_ESM.xlsx-DEMs_and_common_DEMs-Unnamed_1
Caption: A total of 114**5**  Additional file 11 : Supplementary Table 5. Differentially expressed RANs in our analysis
Genes (1896): GJB5 GUCA1A TEK DNALI1 H2AC8 LPL ITGA11 WDR62 ZP3 PCDH9 DMRT3 SCTR BICDL1 PLEK2 AFF3 HEG1 SCIMP ADH1A CCL24 APOBEC4 GNG11 C1QTNF2 CHRM1 SFTA2 SLC6A4 SRRM3 SYNPO2L RP1 NAPSA DNAAF6 LTBP4 RGS13 H2BC8 ABI3BP PLA1A H2AC11 ESYT3 KRT15 PLEKHN1 CLEC2L CXCL5 ANXA10 TFAP2A DPP6 GCSAML ANKRD1 RHOBTB2 HTR3A FAT3 SOX2 FSD1 INSC CLEC4M DSG1 HSD17B13 STX11 NCKAP5 H3C8 TPX2 ADGRL2 SYNGR3 ALOX5AP IL3RA CHEK1 PTHLH THBD SP9 AARD CIMIP6 PGLYRP4 SULF1 SPATA18 PRDM16 CMTM5 DCDC2 SUSD2 PIF1 PCSK2 PITX2 KIAA0408 KLK11 TMEM88 IQCN S100A7 GPR19 GGTLC2 PRAME PLA2G2F RGS20 LIPM TRHDE VWA3A SPTBN2 HPDL C8B TMOD1 TEDC2 NEDD9 SNX22 FUT9 EPAS1 MYADM FOLR3 SBSN ESPN GRM4 GIMAP1 MS4A7 CHRM2 TBX4 SPRR2A VSIG2 COCH SYT12 AOC1 SLC2A1 CNKSR2 SLC7A5 SRL ADCYAP1R1 KLK8 H2BC7 C1QTNF12 NEIL3 TCF24 DENND2A PDZRN4 CYS1 STARD8 FOXD3 MAP3K19 KLK6 B3GALT2 MAL TMEM100 GRIN2D IL33 SLC1A6 PTPN5 MAGEA1 PCDH15 TUBB2B FBN3 FANCB SGCG BMP3 OR51E1 FGD5 MNX1 EZH2 RASL12 DPT C2CD4A PCDHA12 UNC45B FMO2 CADM1 MACROD2 GDF10 GINS4 TK1 GATA1 DAPK2 ZNF423 SKA1 PANX2 AKR1C2 CLDN18 HOXD13 SIGLEC6 PADI4 CA1 ADAMTSL4 CTSV SLC16A9 LGALS7 ACRV1 CORO2B ZBTB16 ABCA6 LRRC52 NEGR1 WWC2 BCHE ESAM AOX1 IL22RA2 ORC6 MB TROAP SLC9A3 FETUB SHOX2 BIK SPP1 TLR8 KIAA2012 CLSPN TMEM190 CTNND2 RSPO4 ADGRD1 H2AC7 SLC5A7 KRT34 ROBO4 TMEM63C OLR1 CAPN9 CABYR VGLL3 JCAD KRT75 CGREF1 MAP7D2 RUMY4 CDH5 PRB3 ABCA3 AURKB CABCOCO1 SRSF12 TPPP3 LAMC3 CYP3A7 RGN AQP9 MFSD2A EDN1 C1orf116 MYEOV RGS9 CRABP2 PRKG2 SCGB3A2 FILIP1 AKR1B15 ECE2 GRK5 SCN4B CFAP221 ARMC3 INHA H4C5 KCTD16 STRA6 CCNO ANOS1 SLC24A4 H2BC17 CDX2 FOS CAMK2N1 WDR38 AUNIP H3C12 ATP1B2 ONECUT1 HBEGF NPW SHOC1 PPP2R2C SPTSSB LMTK1 KLF17 AURKA CFAP276 MELTF PLXNB3 ADAMDEC1 CMTM2 TNFRSF18 RGS17 SELE SLITRK2 MMRN1 BDNF TRPA1 SCN7A PTTG1 H2BC9 CHTF18 RDM1 DRAM1 CWH43 CYP4B1 COBL OVCH2 P2RY6 CYBB PRG4 CT83 TMEM40 PTGIS LHFPL3 LDLRAD1 SCG5 MAMDC2 XAGE2 ITIH6 AZU1 GSTM5 LIPK PEG3 FBP1 GPER1 MMP12 MYOCD EXO1 MAGEA9B SCEL KCNT2 TP63 SEMA5A DYNLT5 SPI1 DSG3 STIL FAM111B VEPH1 PGR HOXC10 LY6K ARL9 PPP1R14D DAAM2 GPIHBP1 RSPO1 ADCY8 WASF3 HLA-DRB5 EFR3B GFI1B H2AC25 GABRR1 DUSP9 SLPI RAD54L DUOX1 HOXD10 MAG SACK1F AVPR2 ADGB CYP27C1 TLL2 PID1 LILRA5 SLC24A2 SULT1A2 ODAD2 CFAP161 GAST CCDC178 MORN5 CFAP52 C8orf34 NR0B2 PTPRT DMBX1 RADIL ABCB6 ACSS3 RUMY2 COL7A1 BCL2L10 CFD KCNK12 TNFRSF25 KRT3 LARGE2 CFAP210 SLC6A15 VWF PTGDS CD300C CGNL1 DRC7 TGM5 FCRL5 SPRR2F HJURP ANKRD22 CDC25C FGF10 CCRL2 TENM4 CDCA5 TRIM58 DNASE1L3 SPAAR CEACAM21 RAB3B CFAP95 SGCA EME1 SPARCL1 COL3A1 TMEM79 HTR2C CSF3 WNT7A SBSPON ZNF536 GIMAP7 FAM13C CCDC33 EFHB SERPINB13 SLC6A11 RAPGEFL1 CYP1A1 SCN8A HECW1 TMEM213 IL6 UPK3B SH3GL2 TNS2 ERG PAX7 KNDC1 ECT2L TRMT9B TEKT1 ALDH3B1 C1QA GAP43 IL20RB CIP2A ALOX15 HEPHL1 ARHGAP44 SLC4A4 RFC4 TNXB KLF4 BMX CDC45 PLPP4 COL4A4 CCNA2 SYT15 SCGB3A1 MYL9 RAMP2 P2RX2 SYNDIG1L DRC1 MYOC PROC PRR19 BLACAT1 LYPD1 CTHRC1 TMEM204 TPSB2 RCOR2 APOH PLAAT1 PLAC9 HS6ST2 DQX1 CFAP141 ENTPD8 PKP1 CCNB2 TMEM232 SLCO4C1 DACH1 SLC5A9 PDK4 PI3 SOSTDC1 MUC13 RTN1 PLAU RSPH4A ACTN2 SLC2A5 ATP6V1C2 GINS1 ST6GALNAC5 LGR4 EN2 PTPRZ1 RHOJ PLK4 IGF2BP3 GAPDH DEPDC1B TNR NXF3 CMA1 HELLS GPD1 PLCXD3 AIM2 NTNG1 ST6GALNAC3 NTRK3 TESMIN HMGA2 BTNL9 GIMAP5 CAMP ARHGAP29 LGALS7B HMGCS2 IL1RAPL2 LAD1 CTSH POU3F2 KIF17 PRC1 C12orf56 DNAJC22 CD52 DSC3 GPRIN1 TNNT1 S1PR4 SCUBE1 ENTREP2 SFRP5 HASPIN CATSPERD DLL3 ANGPT4 FAM216B TYMS CCK MYO3B PRSS35 ITM2A TUBA4B SOX17 MAPK4 TSPAN12 GATA5 ZIC5 ITGA8 CTXND1 SASH1 APCDD1L ITIH3 SPRR3 SACK1D TAF7L MDK SAPCD2 ANXA3 IGSF1 SNORC ADGRE3 ADRA1D DNAJC12 SPAG4 KANK3 SYNPO VTN MAGEA10 STAC LRRN4 RIMS4 SLC44A5 FOXM1 PNCK CES1 SMAD9 ADAMTS14 KCNA4 BLM H1-4 CXCL3 PRR11 MAGEA3 SVEP1 CAMK2N2 NIPAL4 TDRD5 KLC3 ACOXL CCDC169 NXPH4 NOSTRIN AGMAT GJB2 IL31RA CATIP HOXC12 ZNF695 ADAMTSL3 TRIP13 OVCH1 TMT1A ST8SIA6 NES CASKIN1 SELENOP ARHGAP11A PGM5 CCDC141 SLC5A1 CST1 TBX18 VTCN1 CNGB3 VWC2 PRKCE GPC5 CFAP65 RXFP1 CSRNP1 ZBBX PDIA2 RXRG BMAL2 HK3 LIPN CDHR3 SLC6A13 ADAMTS8 HYDIN JPH4 SH2D1B OMG L1TD1 SULT4A1 TFR2 P2RY12 RS1 PIMREG MYRF PRMT8 CEACAM7 ZNF385B FOXL2NB GJB6 CENPM FANCA GJA3 RGCC LRRTM4 TMEM178A PLA2G1B HMGA1 CCNE2 PTPRQ FCN1 CLDN5 CBX2 NETO1 MROH9 MEX3A DTL SKA3 C16orf89 NALF2 CFAP90 CDC20 KRT31 SLC6A20 SCNN1B UGT1A7 KIF23 TTLL6 CALCRL RUMY3 CEACAM8 RBBP8NL GSTA3 LMOD1 PSAPL1 CHIA COL22A1 RHBDL1 WFIKKN2 EN1 CCN5 SLC25A10 ITIH5 KRT79 FYB2 CEP55 SLCO2B1 GFRA1 ZNF366 KLF2 ABCA8 RORB HPCA GPM6A NKD1 TRPM8 GTSE1 HOPX RASGRF1 WDR72 NLRP12 ASPA KCNG1 MFNG TGFBR2 POLQ RIIAD1 PTPN21 XDH KANK4 CX3CR1 DNAI3 CDCA8 KCNIP1 FAT2 MYRIP MCIDAS TMEM139 CCIN MYH2 SGMS2 CPA3 SCN2B IQANK1 SLC13A2 LYPD8 TRIM63 IQSEC3 CLXN ENG DNAH9 LHX5 ITLN2 PCDH10 SMCO2 GAL ALOX5 ESCO2 HMGCLL1 CDH19 STARD13 MKRN3 NIM1K ATOH8 PRSS2 KIAA1549L EDNRB SOX11 ADGRE1 CYP27A1 GAD1 HSPB8 PGC KCNA3 CELSR3 TIE1 P3H2 COX7A1 KRT14 GRHL3 SPAG6 ALKAL2 UBE2T PERM1 CD36 NEXN OIP5 TFF1 KCNH6 KANK2 PLAAT5 JAML FGF19 HIGD1B MSRB3 SLC29A4 CD101 COL17A1 IGSF9 NCF2 HRCT1 GPR146 DPYSL2 WFS1 PALMD KRT6C SMC1B CPT1B MAB21L4 MAOB MCM10 TAL1 SOX21 CLEC4E CCNB1 SLC51B HAP1 SERPINB4 PRAM1 STMND1 POLE2 GADD45B H1-3 GALNT13 CPXM1 SLC27A6 PTH1R TRPV2 MYL3 MS4A8 SLCO2A1 JAM2 KRT6B SEMA3G CAT KRT5 CEL ATP10B RAET1L SPRR1B GREM2 LOC102723475 CXCR2 SPRR1A MTBP RANBP3L TRIM15 LY6D AMTN GPR87 RECQL4 PRTG PRSS3 DSCAML1 GRAMD2A MLPH CDKN3 PLEKHG6 CELF2 SLC18A3 CCDC170 CCDC185 KRT9 TICRR ST8SIA2 KRTAP4-1 ZBED2 CYP4F11 COL11A1 AGR3 SLC26A9 SLC4A11 CDCA2 SERPINB7 FUT2 DKK2 NCCRP1 GINS2 TMEM212 FCGR3B DLGAP5 CD300LF SYNE3 GRIK4 FAM110D CACNA2D2 MS4A2 GCNT3 CFAP107 CAVIN1 HLF DRP2 CPAMD8 ADRB2 UPK1B ADAM12 CDC25A APOBR CCNF CAPNS2 KRT83 CPB2 RERGL PLK1 PPARG COX4I2 CFAP74 MAGEA12 LRRC71 HSPB6 SH2D5 ACKR4 RASAL1 LHX2 NR3C2 OTULINL TRIM71 GPA33 H3C4 CCM2L KNTC1 SMTNL2 CHI3L2 NKAIN1 TMEM47 FGF2 MESP2 MYBL2 FGF11 TONSL DDO GFRA2 F10 LMO3 H2AC13 LMO7 ACKR1 CBARP FAM107A ETV4 GLDN MEGF11 BMP2 B3GNT4 MMP10 PPARGC1A UGT2B4 CDCA3 TNS4 KIF4A SLC11A1 SEC14L3 NOVA2 ANO2 HBA2 COL1A1 IL36G CTSG SCGB1A1 LRRC36 SACK1C OGN GNG4 DCDC2B NPY1R HMGB3 KIR3DL1 CCDC68 SIX2 SOX7 OVOL1 RAD51 RASIP1 SEC14L6 NECTIN1 TMEM132D GALNT14 TMPRSS4 GCOM1 MGP C11orf96 ARHGAP40 XRCC2 DOCK4 CCDC150 C5AR1 DENND3 H2BC5 CLEC3B APOA1 FLI1 DNAAF1 LEFTY2 CBY2 PLPP2 SLC15A1 PTPRN CFAP299 CDH3 HPGDS KIRREL2 EFNA3 E2F8 SFTPC NKX1-2 SPMIP6 CIMAP3 ICAM2 PLLP IGFL2 SHC3 ABTB3 ANLN ATP8A1 TTK PREX2 A2ML1 H2AC17 ORC1 PTPRH C14orf132 GIPC2 CHODL CYP2F1 FGR FBXO43 B3GNT6 NMU CYBRD1 CROCC2 MYH11 ELAPOR2 PRRX2 EMX1 NTMT2 GPRC5A SLC25A48 PLA2G4F NRG3 PTCHD1 ARHGEF15 HOXC8 GATA2 SIGLEC11 RHBG ALOX15B GPRIN2 CNR1 RRAD SGO1 NCAPG FREM3 FGFR4 KIFC1 PTPRB CNTFR TTPA GPM6B CFAP100 USHBP1 FANCI VEGFD AK4 ZMYND10 BIRC5 EFCC1 SIRPB1 FIRRM PRELP FPR1 GCGR SPN TPSAB1 IGFL1 PPFIA4 KCNA5 SHE RGS22 PHACTR1 CASS4 DPEP2 SFTPA2 PI16 CD300LG FGFBP2 C7 BUB1B SPRR2D HOXA11 IRX2 CLDN10 MMP13 ANKRD18B HNF4G IGSF11 OR2B6 FOSB SFTPD KLB CDK1 TOGARAM2 SFTPB UBE2C PACRG RAMP3 CDCA7 TMEM171 CA3 CDC6 EYA4 LIMCH1 LHX9 CRTAC1 NPBWR1 MMP9 RBP4 SLC14A1 OGDHL PLCL1 CAV1 GAS2L2 PCLAF GYPE PKMYT1 MUCL3 CALML3 INA RIMS2 LRRN3 CENPK SEMA3E AGRP RTKN2 EPYC CCL14 SULT1C4 RAB26 RNF183 CENPW KPNA2 LRRC18 FOXA2 SEMA6A FOXI3 RNASE1 MYO7B STXBP5L SNTN MMP1 ALDH1A2 PAFAH1B3 CA2 CACNA1D GJB3 HOXC9 LDB2 RNF182 KCNQ5 CERS3 NDNF ERCC6L LONRF3 NKAPL ALPP CCNE1 STX1A UGT1A10 MAGEA4 TMEM236 SALL1 CAVIN2 SPNS2 LMOD3 DNAH12 IRX4 HAS1 FCER1A PF4 MMP11 ROBO2 IGFL4 EGLN3 SCN1A COL6A5 ATP1A2 TREM1 CPM NCAPH IGF2BP1 LRP2BP USH1G SACK1A CCBE1 PAX9 CACNB4 MT1A F11 SPRR2E PPAT TNNC1 NLRC4 LRRC2 MEGF10 CIBAR2 ARHGEF39 IGLON5 PKNOX2 NPSR1 PPBP CFAP73 DNAH10 PROM2 FOXH1 TMPRSS11F MYOZ1 FGF18 RSPH1 TMEM150B ZPLD1 NRGN SLC46A2 SIX4 UNC93A NMUR1 ROS1 SPAG5 ANGPTL7 CFAP58 TCN1 CLIC3 GPX2 FAM162B NR0B1 HBB HPR MMP28 TSPAN19 NPNT ANKRD34B STEAP1 PGLYRP3 CST5 CNTN6 SLC22A31 FHL5 GLP2R PADI1 C5orf46 HOXA10 MAP1LC3C SLCO1A2 ALPK2 CLPSL2 SOHLH2 KCNE1 CCL23 ISM2 KIF15 CSF3R EPN3 ADAMTS1 S1PR1 RASGRP4 ABLIM3 FXYD1 F12 DOK2 ALDH3B2 CA9 PI15 FFAR4 NKPD1 BCL6B ELANE LEMD1 CHRNA5 KRT16 ALAS2 CFAP43 KHDRBS2 C5orf34 TTYH1 PTPRM OTX1 SLC9A4 KCNK3 ALPL KRT27 C4BPA MRC1 KCNJ15 AGER SFTPA1 CENPE SLC16A12 SPATA4 GPX3 CLEC1B HHIP NECAB1 LRRK2 ANGPTL1 ADCY4 SOHLH1 GDA SLC5A8 SHROOM4 ID4 ERFE IL11 CDT1 GPT2 DLX6 SRPX NPR1 SLC34A2 SPC24 DMRTA2 SNX31 CXCR1 GPBAR1 ANGPT1 AGTR2 ADGRB3 ALPG DLX1 CALML5 GUCY1A2 PEAR1 EFNA2 C6 GJA5 SALL4 GPR15LG PLA2G12B ARHGAP31 GRHL1 SELPLG DEPDC7 GIMAP8 CACNG6 DUSP1 TERT RHOV B3GNT3 CREG2 ADGRF4 IBSP SLCO1B3 MELK FAM81B SORBS1 GABRQ TCEAL2 ARRB1 DAPL1 HOXB13 LRRC15 GGTLC1 KIF20A GALNT16 ASF1B SYT14 ANGPTL5 CHST9 KIF26B ATP13A4 CHRDL1 KL FAM131C COL10A1 IL7R DNASE2B MIOX ROR1 ANKRD66 DNMT3B PEBP4 APLN GPC2 AQP1 AKR1B10 CD93 C11orf86 IGFBP3 CLEC6A CFAP20DC KRT4 MAGEA11 DCSTAMP TEX11 ARHGEF26 C6orf15 CXCL13 IRX1 KRT74 EEF1A2 SLC5A4 DSCC1 ARSH ADAM29 TLX2 TWIST1 NOTCH4 TUBB1 COLEC10 SLC8A3 COXFA4L3 GRIA1 CILP2 NKX3-2 FZD4 CENPI ECT2 FXYD4 ANO5 HROB S100A2 MFAP4 ADGRF5 AKAP12 DNAI1 TNFSF11 CDCA4 ABCG2 SH2D4B NGEF RBP2 WDHD1 DRC5 BARX1 KCNJ5 HOXA13 E2F7 LRP2 PARPBP DCC SLC7A11 DIO2 SERTM1 CLEC1A TEKT2 VSIG4 LYPD3 CKMT1A SHISA3 WFDC12 PRX KCNB1 ZNF280A MAP3K15 C1QL4 MS4A15 DSP SH3GL3 EFNA4 LEPR CLIC5 TNS1 TMEM132C CDK5R1 MSLN TMEM273 CNFN PCOLCE2 RRM2 KRT78 ACVRL1 IL33R VWA3B RTBDN ADTRP TLR4 PROK2 AOC3 ADARB1 NECTIN4 CKMT1B SPINK1 PYCR1 PDE1C TOP2A WFDC1 FERMT1 WIF1 ZWINT CKAP2L DDN SERPINB3 SERPIND1 C20orf202 HNF1B IQGAP3 HSPA12B ONECUT2 CXCL2 ERVFRD-1 CBLC KIF11 COL6A6 DEPDC1 SLC39A8 CFAP77 FPR2 MYZAP CAPSL ITPKA GLYATL2 CYP24A1 CPED1 AWAT2 C12orf42 ASPM LMNTD1 RPL39L RSPO2 KIF1A GPC3 HOXC6 DCST1 DYDC2 HMMR CENPA IVL YBX2 SLC1A1 GIMAP6 STXBP6 HIF3A HORMAD1 CDO1 FAM167A PLA2G3 WNK2 PIGR SERPINA1 PTGES DIPK2B FAM181A SYT7 TRIM59 RPL3L GKN2 VGF RBMS3 CCN4 KLF15 TMPRSS11D HPGD SYNPO2 DUOXA1 PECAM1 PCDHAC2 HSD17B6 MAD2L1 CASP14 LINGO1 SSTR1 C1QB RMI2 CDKN2A PSAT1 FAXDC2 SCARA5 CCDC69 C1orf162 LY86 ENTREP1 ERBB4 MME CCDC60 SIRPD SCNN1G HSF2BP B4GALNT1 CNTNAP2 FRY CIMIP1 PODXL2 DLX5 PTCRA CCN1 FDCSP STYK1 F8 DYNLT4 MCM2 SLC5A12 CHRNB4 SPX DTHD1 TMEM184A H3C10 SMAD6 CA4 DNAH6 BMPER C11orf97 TRAIP CNGA4 C1orf87 FAM184A RHBDL2 NUF2 FRMD5 HPSE2 PCP4 MGAT3 C22orf15 MAST1 PCDH12 LGI3 GATA6 RAD54B ROPN1L KRT6A E2F2 MNDA SHCBP1 CDK5R2 PADI3 EMP2 ITLN1 FIBIN IGFALS TMEM158 B4GALNT4 IHH MASP1 UCHL1 NKAIN2 ARTN UGT1A6 ABCA9 ALOXE3 LMO2 UCN2 ART4 DNAI2 CLEC14A TAMALIN HOXD11 GREM1 MAGEC2 C1QTNF6 PPP1R42 SYN2 CCL15 SOD3 MCM4 SLC22A3 LRRC10B PKHD1L1 MUSK DAW1 TPPP ECSCR PCARE MMP19 LAMP3 KRT81 ADM2 LILRA2 WNT3A AADAC ZYG11A EMCN FOXE1 CACNG4 KISS1R LHFPL5 GBP6 COX6B2 PLAC1 MT1M MMP24 TBX15 ADRA1A ECEL1 SERPINA4 SPRED3 S100A7A ECRG4 SYNGR4 TMC2 ANKRD29 S100A4 CSAG1 TCF21 KIF18B DMBT1 ABCA12 P3H4 CXCL14 C10orf67 COL4A3 ASPNAT LIFR MKI67 SLC6A8 FCN3 PRSS1 MYCT1 FCRL4 FABP4 SOX15 CLCA2 BTNL8 SELP REEP1 CARD14 TMPRSS11E GYPC SERPINB5 CD302 CST6 SPOCK1 CRABP1 TSACC GAREM2 NR4A3 CCNP CASQ2 UCN3 CD5L PDX1 HBA1 STOML3 IL5RA PBK NEK2 BUB1 TMPRSS11A KRT17 BNIP5 TLX1 GJB4 EFEMP1 CST4 NKX2-1 MND1 PAEP LYVE1 FOLR1 PDLIM2 CCDC85A PAH AGTR1 CACNA1B ADAMTS20 CFAP91 ARC SLIT3 NUSAP1 PTGFR MSR1 RAC3 ODAM ACTL8 PPP1R14A LIMS2 ACADL CLEC12A UHRF1 HOXC11 INMT STARD9 DMRT1 CFTR HYAL1 POU6F2 ATP10A GLIPR2 GPR17 ZIC2 HOATZ LIN7A VIL1 LRRC32 SH2D3C IL36R TMEM125 NME1 CPNE7 MAGEC1 MARCO ZFP36 ACSM5 FLRT3 TGFBR3 RETN APOBEC3B GABRA3 PAPSS2 NME5 ERICH3 SYNC RAI2 TTC29 AKAP14 CYYR1 SACK1B NR2E1 FGG SPC25 DLX2 KIF2C CEACAM5 KCNK17 DYNLRB2 HOXB9 TMPRSS2 TIMP3 CYP26A1 BAIAP2L2 SEC14L4 ADH7 CD34 FRMD3 PLPPR3 GSDMC DNA2 PDZD2 H1-5 NOS1 AKR7A3 HHIPL2 MMP3 ADH1B FOXL2 ACE FAT4 C1QTNF7 A2M TDRD10 CHAF1B GDNF FEZF1 TBX2 PIP5K1B TUBB3 MAGEA6 NDC80 SYNE1 LYZ NR4A1 TENT5B IGSF10 PITX1 SMIM45 MCEMP1 PZP RHCG SIX1 MUC15 MMRN2 HOXC13 DLC1 C1QL1 CDHR4 TMEM132A VAX1 FOXD1 IL36RN CAV2 SPOCK2 OSCAR PRDM13 FADS6 SP8 FOXF1 FHL1 POU4F1 NTN4 SLC19A3 NKX2-5 ESPL1 KNL1 THBS2 COLEC12 SLIT2 C6orf118 CYP27B1 HSPB7 FBLN5 BRDT BRIP1 KIF14 PCSK9 SEMA3B UBE2S ARHGAP6 GNGT1 BMP5 CFAP46 LOXHD1 PDE2A STEAP4 DES NXPH3 ADRB1 CENPF CYP17A1 PCDHGB7 SELENBP1 SLC4A1 CFP PCSK1 HP CENPU VIPR1 MYBPHL BARX2 MATN3 TSPAN7 RAD51AP1 KREMEN2

Column: 12885_2021_8207_MOESM11_ESM.xlsx-DEMs_and_common_DEMs-Unnamed_7
Caption: A total of 114**5**  Additional file 11 : Supplementary Table 5. Differentially expressed RANs in our analysis
Genes (1424): TFF1 PDZRN4 INHA CHEK1 ABCG2 TBX2 TRIM31 KIF15 ARHGEF39 TAMALIN CFD IL36R MRC1 CDCA3 TBXT EPYC ADCYAP1R1 IGF2BP3 C11orf86 HJURP CHRNB4 COLEC12 SCGB1A1 SIGLEC11 TERT PCARE SLC15A2 GSTM5 CATSPERD TBX15 SCNN1G HSD17B13 PLCXD3 SPAG6 BEAN1 ALDH3B2 IL33 PGC ANGPTL5 PAFAH1B3 MMP11 CD5L FBLN5 ASPG B3GNT6 MYRF SIX4 PACRG GLB1L3 RASGRF1 GIMAP8 FGR GAD1 THBS2 CEACAM7 C4BPA GIPC2 MYO7B SPTSSB PTPRQ SLC6A13 NECTIN4 HMGCS2 SPMIP6 SFTPC ANKRD29 RTBDN CCM2L C14orf132 H3C12 KIR3DL1 PRX LGR4 CST4 RAB3B IL22RA2 PYCR1 P4HA3 NCKAP5 POLE2 TMEM156 RAD51 FOXM1 OTX1 BCL2L10 SLC2A5 PECAM1 TGM1 TTLL10 NOS1 NRGN SYT15 KIF11 SERPINA9 H2AC13 SLC51B TRHDE KANK3 H2BC9 PTGFR PITX2 S100A3 MYBL2 ADRB1 H2BC7 ENTREP2 RHOV COLEC10 STEAP1 GRIA1 DRP2 SLCO5A1 EME1 PLAAT5 CLXN KIRREL2 PLEK2 BARX1 RSPH4A LTBP4 ADCY8 FAM167A CIMIP6 MGAT4C PIF1 RHBDL2 VEGFD RAMP3 PRB3 RMI2 MS4A8 ADTRP KRT83 HOXC10 DES ADGRB3 LPL PGM5 OMG MT1M PLPP2 CCDC60 CCNB2 ZNF536 S100A12 GOLGA7B SVEP1 FEZF1 KCNT2 H2BC17 PLAC1 SCN1A PLXNB3 E2F7 FOLR3 RSPO2 FAP ZWINT ETV4 CYYR1 ZIC2 FGD5 PCDH10 THSD1 MNX1 PLEKHN1 CCDC198 CENPI GPBAR1 MMP13 ANGPTL1 DCSTAMP PIP5K1B SGCA WDR62 MFAP4 TINAG RNF182 SYT4 C7 CYP27B1 ADGRF4 ZBBX ECSCR P3H2 CD52 SMIM45 PRSS12 FGFR4 ADGB SPAAR ANOS1 OGN SEMA3B CHRNA5 ABCC3 BNIP5 RRM2 MYH2 SPOCK2 ARHGAP6 GHR PLAC9 GSTA3 VWF TUBA4B KLK11 RANBP3L ZNF385B PEAR1 BLACAT1 C5AR1 KLK5 TNS1 SHC3 FAM162B SLC7A10 CAMP COCH SPC24 SNORC NXPH3 MSR1 IL1RAPL2 OVOL1 RGS9 PRIMA1 TUBB1 SSTR1 CGNL1 PGR TMEM63C HSD17B6 CENPK PREX2 CDC25A WFDC3 C2CD4A TRPM8 LRRC15 JAM2 RIMS4 H2AC17 NR0B2 CACNG4 SPAG4 CRABP1 GGTLC2 MMP17 SBK1 SEMA6D B4GALNT4 GDF10 MYCT1 SFTPD ANXA8 TSPAN18 C1orf87 CFAP161 CFP CXCR1 DMBT1 SPP1 H2AC8 ALPL ERICH3 KISS1R INMT TTC29 MS4A2 KRT81 ARHGEF26 TEK SPARCL1 HHIP SLPI ADGRL2 GPRIN2 SH2D4B RGCC SPX CDCA2 GCOM1 XKRX KRTAP4-1 HOXC9 ELAPOR2 GGTLC1 DPP6 HIGD1B CNKSR2 NKX1-2 ERVFRD-1 SACK1A UCHL1 JCAD DCST1 JSRP1 ATOH8 RBP4 TPX2 IL20RA PTTG1 TSHR CASS4 FCGR3B PLA2G1B STX11 PLA2G2C UPK3B VIPR1 KLF15 PZP DNAJC22 MFAP3L AKR1B15 HMGB3 SPOCK1 ANKRD22 DMRTA2 CCL24 SLC7A5 PTGES LHX5 PODNL1 KANK4 KIAA0408 USHBP1 PITX1 SIRPD ATP6V1C2 CABCOCO1 ADRB2 HMMR INSYN1 TINCR EXO1 ASPA PSAT1 DCST2 SOX7 LMTK1 KLB PACSIN1 HELLS PADI1 PRAM1 IL5RA BMP2 AVPR2 ACVRL1 AJAP1 GUCY1A2 SCD5 MELK C1QTNF7 TFAP2D GINS2 ALOX15 FGF11 TOP2A CACNA2D2 GCNT3 CNGA4 MYOC CLDN18 TRIM54 SLC46A2 RBBP8NL GPR87 NPNT TMPRSS11E NUF2 SLC29A4 CA9 AURKB NR4A1 ONECUT1 GPC2 TMPRSS4 AGMAT CASQ2 KREMEN2 IL20RB KIF4A RSPO4 GPC5 KCNK12 EPS8L3 HCAR2 CFAP77 HPSE2 SALL4 SULF1 GPER1 APOA1 PCP4 STIL C11orf97 MARCO ZNF695 BEX1 SLC7A11 LYPD1 CDCA7 SYNPO2 HHIPL2 ADRA1D ARSH MS4A15 APCDD1L SCGB3A2 ECRG4 SOSTDC1 NTNG1 PRSS35 GPC3 PPP2R2C ASPHD1 TTLL7 PKHD1L1 MACROD2 TMEM212 TPPP ROBO2 GRK5 KIF23 CNTN6 CYP2F1 TUBB2B DERL3 COLGALT2 ALDH1A2 PERM1 TSACC ADGRE3 HOXB13 IL17C CBX2 LGSN AKR1B10 GNGT1 EZH2 KLK10 KLF4 ASF1B COXFA4L3 IGSF10 B3GNT3 VIL1 MYEOV GPR17 SYNPO2L HECW1 PTPRB ADAM12 CDC6 CMTM2 CXCR2 FCRL4 GPM6B BRDT CBLC L1TD1 TNNT3 ARHGEF15 ANGPT1 PPP1R14A ALPK2 PRSS1 RXRG SRPX SACK1D SFRP5 LYVE1 CENPF ITLN2 GCSAML LILRA5 BIRC5 NEIL3 DLX6 CDK1 SEC14L4 ANKRD33B CCK FOXB1 DUSP9 CLIC3 AQP1 KLRG2 ANKRD1 PKMYT1 CCDC190 CEACAM8 ATP10B KIF20A ST6GALNAC3 NXF3 SCG5 NPW CHI3L2 FOXE1 PRSS2 LEMD1 FGF19 PLPP4 UNC5CL PTPN5 RPH3A CRYAB LGI2 KLK7 RAB26 VSIG4 TNFRSF18 KCNA4 PCSK2 HLF OIP5 C10orf67 OVCH2 WFIKKN2 SLC25A48 UBE2C MMRN1 CFAP52 MYH11 SLC19A3 ANXA10 VSX1 P2RY6 MB CFTR MGAT3 TENT5B ACKR4 TEKT1 E2F2 IQGAP3 DOK2 DNASE2B CHST9 NIM1K SLCO4C1 SLITRK2 C6orf118 SFTPA2 KRT27 ADH1A HMGCLL1 TSLP NCAPH PPBP MME PTPRN MYZAP PTCHD1 LGI3 CDH19 CNTFR DPEP2 RNF186 PALMD RAI2 GIMAP6 AURKA CAMK2N2 PRG4 ART4 CARD14 COL10A1 WFDC12 BHLHA15 TPSAB1 LRRC2 CXCL13 GLDN CDK5R2 CENPE SAPCD2 UMODL1 IQCN KCNN4 ROR1 PHLDA2 DPEP1 NMU KCNA5 VEPH1 TNS4 SLC13A2 DNASE1L3 KIF17 ESPN SLC1A1 KRT80 EDNRB OR51E1 CPED1 KNL1 ITLN1 AGTR1 SOX11 LRRK2 FAM111B CNFN SKA1 MUC13 TFAP2A CCBE1 IQANK1 MAGEA6 SLC15A1 HBB ODAM CYBRD1 GPT2 CCL14 CLDN10 CLEC12A MUC16 NRXN1 WNT7A S100A2 ASPM IL36G RBP2 CLEC3B AOC3 POU4F1 PEBP4 CKMT1B CP KCNIP1 CLDN5 ADGRE1 C1QTNF6 IL37 EMCN SERPINB5 NRG3 ALAS2 ABI3BP SFTPA1 ABCA8 MDK DLGAP5 EPHX4 MAPK4 APOBEC1 FAT3 ADAM28 CHIA HNF4G ZNF366 SPRED3 FOXI3 ERBB4 LY6D GOLM1 CAV1 CEACAM5 VGF DEPDC1B CWH43 KCNJ15 SELP TNR SLIT3 SEC14L6 HOXC13 IL11 RXFP1 IQSEC3 PRC1 COL4A3 ACADL UCN2 TEDC2 DEPDC1 REEP1 GPX3 MAST1 KCNJ5 F11 AGTR2 GJB2 TNNC1 NKD1 HAVCR1 PBK PRSS3 APOBEC4 SLC24A4 DUOXA1 ADAMTSL3 COL4A6 ADM2 SOX5 COL11A1 PLA2G2F MUC3A SPTBN2 BMPER AADAC SRPK3 ADAMTS1 GPR19 SALL1 CELF5 CASKIN1 SLC27A6 EFNA4 EFNA2 GALNT14 HK3 FDCSP ITGA8 TRIP13 HPCA XAGE2 AK4 SIRPB1 DRC1 CLEC14A CLSPN ECEL1 P2RX2 VWC2 SERPINA4 SOHLH2 SYT16 EPAS1 EPHA10 OLR1 PTCRA PODXL2 CXCL2 MMRN2 OTUD1 FHL1 SPC25 CTHRC1 NRK DNA2 TMEM184A BAIAP2L2 HOXA10 GATA6 SLC24A2 ANGPTL7 CDHR4 C1orf141 MUC5B GYG2 SLC5A9 ENTREP1 FOSB HSPB6 ITGA11 SOX17 RASAL1 CCIN MCIDAS SLC6A4 SHOX2 RSPO1 DNAJC12 NGEF FAM107A MCM10 TMEM139 IBSP ANO2 MS4A7 FOXH1 MCEMP1 POLQ HMGA2 KHDRBS2 CA1 KCNK3 NALF2 IRX2 FHL5 RHBG TMT1B IGLL5 NRG1 AGER OGDHL MMP28 PCDH9 TRIM71 CLPSL2 KIF26A LYPD3 IL6 LIPM FABP5 TRIM15 VPREB3 SOCS2 E2F8 SKA3 ALOX5 NEK2 SMTNL2 CPA3 NKAPL MMP9 MUSK SCUBE1 NKAIN4 SLC4A1 AKAP14 CDHR3 PTPRT ADRA1A COL17A1 TMOD1 CDCA5 TPPP3 SEMA6A EGLN3 LOXHD1 C12orf56 SP8 LAMP3 MAMDC2 MFSD2A CD300LG SLC5A7 POU3F2 TCN1 UBE2T MASP1 ESCO2 IGFL2 HPDL EYA4 KDELR3 DNAI1 MROH6 PLA2G4F ACTN2 NCAPG SH3GL3 ERCC6L KIF2C ANKRD34B SCEL RHBDL1 SBSPON GFRA1 ADGRA1 CST5 GABRA3 ADAMTS8 PF4 SPN FUT6 ALKAL2 CDC20 CCL23 SEC14L3 CNR1 TROAP WNT3A TOX3 ST8SIA6 VWA3A STAC SLC39A8 LRRC18 ADGRD1 CELSR3 ATP1A2 SCN4B GTSE1 DLL3 KLK6 FGF10 FEZ1 FAM216B RASIP1 HGD CCNP PENK PGLYRP4 CDH3 CFAP107 MMP1 PROC LEFTY2 TLR8 CCNA2 ORC6 HBA2 RAMP2 IL7R FAM181A STOML3 COL6A5 CDKN2A ZMYND10 GNG11 ROPN1L CAV2 TGFBR3 CYP4B1 GREB1L LDB2 MMP10 EFCC1 ADAMTS16 FCRL5 ANXA3 LRRN4 MAP7D2 GPM6A CHRM2 S1PR1 SLCO2A1 PRKG2 NQO1 RTN4RL2 IRX1 TMEM232 CCDC150 CIMAP1C TMEM190 DIO2 SCARA5 CDH5 BMP8A TUBB3 BTNL9 TMEM59L CCDC169 CNGA3 GPD1 GJB6 KIFC1 ACSS3 SNTN NRN1 SYT7 UNC45B IL1A ADH1B GPR146 FOXF1 TK1 NDNF UHRF1 SIX1 TCEAL2 GREM1 GALNT13 ST6GALNAC2 MORN5 SEMA5A H1-3 ACKR1 SHCBP1 ANKRD66 MAP3K15 LOC102723475 CYP24A1 DUOX1 LDLRAD1 NOVA2 LIPN NKAIN1 CA2 SH2D3C ANKS4B NLRC4 EFNA3 CAPSL BMX RADIL F12 GINS4 IGSF9 NKX3-2 RTKN2 ST6GALNAC5 H2BC8 LRP2 LIN7A CT83 CD36 TDRD5 BRIP1 FLRT3 LRRN3 PCLAF C6 PDE1C FCER1A STXBP6 FGFR2 INA MESP2 FBN3 SLCO1A2 SPRR1B TMEM213 HAS1 MAG FHL2 FCN1 KRT6A COX6B2 IHH TFR2 SLC5A1 FGL1 COL7A1 MEX3A CYP27C1 CCNE1 LHFPL5 ANGPT4 NHLH2 EMP2 CPAMD8 ID4 ACOXL NETO1 ZDHHC19 MMP12 CENPA BCHE PPARG HYAL1 ESAM NKPD1 CCNB1 SH3GL2 CAVIN2 GKN2 CRYGN CHRDL1 LEPR STARD8 ALOX5AP TRIM58 CPXM1 VGLL1 FREM3 LHX2 GIMAP1 LDLR CYP17A1 NDC80 XRCC2 JPH4 CLEC1A TTPA KRT4 SYN2 CLEC1B COL6A6 CFAP141 IGF2BP1 BPIFA1 PABPC1L PAH DTHD1 CEP55 GRIN1 COX4I2 AGRP CYP3A7 LRRC32 SYT12 NTRK3 PCSK9 PSAPL1 CABYR FAM110D SLC25A10 CRABP2 PDZD2 ARC SCN7A FIBIN RGS20 CDCA8 HSPA12B MAGEA3 DKK2 KIF18B CIBAR2 NME1 RASGRP4 GPX2 PCYT1B TSPAN19 BARX2 BUB1B MYO3B TIE1 SYNGR3 CCN5 GPA33 GLIPR2 LCN6 CDC45 SPINK1 NEGR1 THBD DCC CYP1A1 SPAG5 CCDC141 FRAS1 NUSAP1 PDX1 ALPP ITPKA CALCRL FMO2 CDH13 PKNOX2 DNAH9 FABP4 GINS1 CD101 LRRC71 SLCO1B3 STRA6 ESPL1 LMNTD1 GAL CST2 ENTPD8 FUT9 ANLN GYPE DCDC2 FRMD3 GRHL3 MUCL3 SLC2A1 CLIC5 GFI1B MIOX WFDC1 ERG CENPU NTRK2 PPP4R4 KCNJ16 CTSG SYNDIG1L FFAR4 HOXC11 LHFPL3 TMEM82 RECQL4 ADAMTSL4 TIMP3 TAL1 KNTC1 MYO7A SPP2 C8B FCN3 OVCH1 MYOCD C20orf202 CPB2 VIT SLC44A5 COL22A1 KRT79 TEX11 WIF1 CGREF1 PID1 CCNO TMT1A IL36RN ACY3 ARHGAP40 CRTAC1 STX1A TNFSF11 SYT14 TMEM100 TPSB2 NXPH4 GUCA1A CKAP2L TMEM252 PLK1 COL3A1 H1-4 MPIG6B CLDN6 TCF21 AARD GPIHBP1 CDC25C GRIK4 NECAB1 NMUR1 KIF26B HSPB3 PADI4 BTNL8 CD300C PAX9 HOXB9 TMEM132C PCDH15 C12orf42 CILP2 CCDC185 RNF183 FXYD1 HSPB8 NR4A3 GNG4 FPR2 DACH1 CD19 CYS1 PHACTR1 RAD54L CFAP276 EDN1 HIF3A H3C4 LRRC36 SLC16A11 TSPAN7 RADX PTPRH KRT16 CD93 ORC1 KCNB1 HROB PLA2G3 CCN4 PCOLCE2 SLC17A9 CAVIN1 CBY2 FILIP1 CHRM1 NPSR1 STARD13 SLC5A8 PTH1R ANKRD18B RGS22 SLIT2 WASF3 PI16 FAM178B ITM2A MSRB3 NDRG4 RCOR2 FGF2 MAD2L1 FOXA3 CDKN3 ZPLD1 COMP SCN2B PAEP SCGB3A1 DRC5 H2BC5 FRMD5 PTGDS COL1A1 VSIG2 RDM1 SUSD2 ERFE SGCG SERTM1 PIMREG DLC1 ARHGAP44 TTK MND1 ADAMDEC1 RS1 ARHGAP31 MMP3 ONECUT2 CSRNP1 BDNF PPP1R14D SEMA3G ITIH5 OSCAR PAX7 ATP13A4 BCL2L15 GLP2R MYOZ1 DMBX1 HBEGF PGLYRP3 DAPK2 ROBO4 ANXA8L1 DDIT4L AWAT2 PROM2 PDIA2 DYNLRB2 AKR7A3 CXCL14 ZBED2 TMC2 HS6ST2 TNXB SULT1C4 CST1 CES1 S100P SCN8A ABCA3 CDH17 CPNE7 TBX3 KL RETN C2CD4D MELTF VSIG1 BPIFB2 CR2 CPNE4 CNTNAP3B CIMIP1 HOATZ FXYD6 AOC1 TMEM150B CACNG6 MROH9 ELMOD1 SPDEF PDK4 CACNB4 SLC14A1 NPR1 PRAME AIM2 FUT2 TICRR CTNND2 SMAD6 WWC2 HORMAD1 CA4 UNC93A KIF14 HBA1 CD300LF CFAP65 TMEM88 FGFBP2 AFF3 SGO1 IL33R ADAMTS14 DNAI2 PLP1 CLPSL1 YBX2 FYB2 WDR38 ZBTB16 ABCA12 BPIFA2 CA3 MAP1LC3C FERMT1 CORO2B LARGE2 ZYG11A GPRIN1 STYK1 EEF1A2 FGB IL31RA SYNGR4 DNAAF6 ZNF365 LRRTM4 CTXND1 BUB1 CSF3 CDT1 TESMIN XDH RGS17 CSAG1 LIMS2 PTPN21 MKI67 EPN3 CCDC85A HTR3A PDLIM2 CDO1 RGS6 INSC HEG1 TBX4
